Paper: PMC7560621
Source: Rummagene, which extracts columns of genes from supplementary tables. Genes are given as human symbols even where the study used another organism, and not in the table's order.

Column: 41598_2020_Article_74251.nxml--Name
Caption: target genes, the data was imported to Cytoscape to construct compound-target network. In Fig. **2**  Important nodes with network analyzer resultsAKT1GSK3BCDK1CCNA2CSNK2BCSNK2A1VEGFAKDRNOS3AURKBPLK1HRASEGFRTOP2ATOP1IL5IL2CCNA1PIK3R1INSRIGF1RNEK2CREB1FLT4AGLPYGLESR1CCND1MMP9PLK4MAPTTERTPGFTPT1FGF1FGF2MMP2METSMAD3ALOX5PTGS1FLT3TEKESR2LYNSYKHSD17B1HSD17B2B4GALT1ST3GAL3FGRST6GAL1PTK2MMP3MPGAPEX1IL6ALOX15ALOX12ARG1POLIPOLHMAP3K8CYP1B1GUSBMPOALOX15BAXLABCC1ABCG2ESRRASNCACXCR1CAMK2BF2ALDH1B1AKR1A1CYP2C9CYP1A2AKR1B1QDPRAVPR2CYP2C8PIM1EPHB4OPRD1DRD4PARGP4HBMAOAADORA1TTRMMP13KLK2FUT4PKN1NMUR2AKR1B10HSD17B8POLD3XDHCCR4ALPLALPINEU1IAPPDYRK1AELAVL1ALKPLA2G1BGLO1ARPP19FUT7NOX4BACE1GRK6CBR1FASNADORA2ANT5EABCB1CA9SLC5A1HSPA1APON1
Genes (125): ABCB1, ABCC1, ABCG2, ADORA1, ADORA2A, AGL, AKR1A1, AKR1B1, AKR1B10, AKT1, ALDH1B1, ALK, ALOX12, ALOX15, ALOX15B, ALOX5, ALPI, ALPL, APEX1, ARG1, ARPP19, AURKB, AVPR2, AXL, B4GALT1, BACE1, CA9, CAMK2B, CBR1, CCNA1, CCNA2, CCND1, CCR4, CDK1, CREB1, CSNK2A1, CSNK2B, CXCR1, CYP1A2, CYP1B1, CYP2C8, CYP2C9, DRD4, DYRK1A, EGFR, ELAVL1, EPHB4, ESR1, ESR2, ESRRA, F2, FASN, FGF1, FGF2, FGR, FLT3, FLT4, FUT4, FUT7, GLO1, GRK6, GSK3B, GUSB, HRAS, HSD17B1, HSD17B2, HSD17B8, HSPA1A, IAPP, IGF1R, IL2, IL5, IL6, INSR, KDR, KLK2, LYN, MAOA, MAP3K8, MAPT, MET, MMP13, MMP2, MMP3, MMP9, MPG, MPO, NEK2, NEU1, NMUR2, NOS3, NOX4, NT5E, OPRD1, P4HB, PARG, PGF, PIK3R1, PIM1, PKN1, PLA2G1B, PLK1, PLK4, POLD3, POLH, POLI, PON1, PTGS1, PTK2, PYGL, QDPR, SLC5A1, SMAD3, SNCA, ST3GAL3, ST6GAL1, SYK, TEK, TERT, TOP1, TOP2A, TPT1, TTR, VEGFA, XDH
